Paper: PMC9927481
Source: Rummagene, which extracts columns of genes from supplementary tables. Genes are given as human symbols even where the study used another organism, and not in the table's order.

Column: spectrum.03833-22-s0002.csv--Cluster_contig_at_95
Genes (8): C12orf57, C2, C3, C4A, C5, C6, C7, C9

Column: spectrum.03833-22-s0002.csv--Cluster_flank_at_80
Genes (7): BAG6, C6orf47, CLIC1, GPANK1, MSH5, PRB3, WHR1

Column: spectrum.03833-22-s0002.csv--Cluster_flank_at_95
Genes (10): ATP5PF, F10, F11, F12, F2, F3, F5, F7, F8, F9
